Gene lists read by software from the paper's tables and supplementary files (Rummagene). Names were converted to human gene symbols, whatever the organism studied; row order is not kept.

Genes (14): LIMK2 ARPC2 RHOA GAPDH BAIAP2 WASL CFL1 PAK2 RPS2 CDC42 ARPC3 RAC1 WASF2 ROCK1
Column: 12944_2014_Article_1211.pdf-7-Gene_symbol

Paper: PMC4429932
